Paper: PMC12521919
Gene lists read by software from the paper's tables and supplementary files (Rummagene). Names were converted to human gene symbols, whatever the organism studied; row order is not kept.

Column: NIHMS2113639-supplement-Supplement_Info.pdf-0-Name
Genes (10): CYP27B1, PECAM1, PDGFRB, UPK3A, AQP4, AQP3, AQP2, SLC12A1, AQP1, GATA3
